Paper: PMC3928601
Source: Rummagene, which extracts columns of genes from supplementary tables. Genes are given as human symbols even where the study used another organism, and not in the table's order.

Column: v1.xml-TABLE_1-Top_deregulated_molecules_indentified_in_EVs
Genes (6): UBA1 ANXA2 COL1A2 PRSS3 FASN MYH9
